Paper: PMC6456803
Source: Rummagene, which extracts columns of genes from supplementary tables. Genes are given as human symbols even where the study used another organism, and not in the table's order.

Column: BRB3-9-e01272-s001.docx-0-Genes
Caption: presence of these variants in our cohort. The results obtained are shown in Table **S1**  Click here for additional data file
Genes (11): GC VDR CYP3A4 CYP2R1 DHCR7 RXRA CUBN LRP2 CYP24A1 CYP27A1 CYP27B1
